Gene lists read by software from the paper's tables and supplementary files (Rummagene). Names were converted to human gene symbols, whatever the organism studied; row order is not kept.

Genes (32): MYO9B, TENT5A, CDC42EP3, ZNF462, TOX, PLPP1, RSPO3, SPDL1, RUNX2, MEF2C, IGF2BP2, TWIST1, PDE10A, BMP2, PRKG2, EFEMP1, TBX15, BNC2, DDX42, SNRNP48, OMD, FRS2, TACC3, ADAP2, CENPW, ZBTB20, SLBP, IHH, GFPT2, TOP2A, GLI2, NHEJ1
Column: v1.xml-Table_1-Candidate_geneb_c

Paper: PMC6309954
